Paper: PMC4490277
Source: Rummagene, which extracts columns of genes from supplementary tables. Genes are given as human symbols even where the study used another organism, and not in the table's order.

Column: tp201564a.nxml--Gene
Caption: no known genes. Detailed information on all five AD+P associated duplications is provided in **Table 3**  Summary of the CNVs for which frequency was significantly different among AD+P, AD intermediate P and AD−PSETJAG2ZFPM1—APC2CNTLN
Genes (5): ZFPM1, SET, CNTLN, APC2, JAG2
